Paper: PMC3656100
Gene lists read by software from the paper's tables and supplementary files (Rummagene). Names were converted to human gene symbols, whatever the organism studied; row order is not kept.

Column: ppat.1003333.s003.xls-Sheet1-Table_S1_siRNA_screen
Caption: siRNAs after correction for edge effects, and the fold-change was log2-transformed (Figure 1B and **Table S1**)  siRNA Screen. Fibroblasts were transfected with siRNAs and infected with BADinUL99GFP (0.5 IU/cell) 24 h later. HCMV yield in the supernatant was determined at 96 hpi. Three siRNAs were tested for each target, and their effect on HCMV yield was quantified and log2-transformed. siRNAs that inhibited HCMV replication are designated in red type and siRNAs that elevated virus production are designated in green type. Fold change in RNA levels (HCMV/mock) of the genes assayed in the screen is indicated. (Results are from data in Table S2).(XLS)  Click here for additional data file
Genes (377): ABAT, ACAA1, ACAA2, ACACA, ACACB, ACAT1, ACAT2, ACSL1, ACSM1, ADCY1, ADCY2, ADCY3, ADCY4, ADCY5, ADCY6, ADCY7, ADCY8, ADCY9, ADSL, AGPAT3, AGPAT5, AGXT, AGXT2, ALAD, ALAS2, ALDOA, ALDOB, ALG11, ALG14, ALG6, AMACR, AMD1, APMAP, ART1, ART3, ART4, AS3MT, ASS1, B4GALT1, BCAT1, BCAT2, BHMT, BIN1, BIN3, BUD23, C1GALT1C1, CA1, CA12, CA13, CA14, CA2, CA3, CA4, CA5A, CA5B, CA6, CA7, CA9, CACYBP, CAD, CARM1, CBS, CDY1, CDY1B, CDY2A, CDY2B, CHAT, CHPT1, CHST14, CHST15, CHST7, CLN3, COMT, COMTD1, COQ2, COQ3, COQ5, COX10, CPT1A, CPT1B, CPT1C, CPT2, CRAT, CRLS1, CROT, CRYM, CSAD, CSGALNACT2, DAD1, DBT, DDC, DDT, DNAJC10, DSEL, DYSF, EBP, ECH1, ECHDC1, ECI1, ELOVL2, ELOVL3, ELOVL6, ENO3, EPB42, ERP44, ETNPPL, EXT1, EXT2, F13A1, FASN, FDFT1, FDPS, FECH, FH, FKBP10, FKBP11, FKBP1A, FKBP1B, FKBP2, FKBP6, FKBP8, FKBP9, FKBPL, FNTA, FNTB, FSD1L, FUT1, FUT2, GAD1, GAD2, GADL1, GALE, GALNT17, GALT, GART, GATM, GCAT, GCLC, GCLM, GCNT2, GGCX, GGT1, GGT6, GGT7, GLOD4, GMDS, GNPAT, GNPNAT1, GOT1, GOT2, GPAM, GPAT4, GPT2, GSS, GSTM1, GSTT2, GSTZ1, GUCY1A1, GUCY1A2, GUCY1B1, HADHB, HAS1, HAS2, HAS3, HDC, HECTD4, HEMK1, HEMK2, HHAT, HHATL, HMGCL, HMGCS1, HMGCS2, HPRT1, HS3ST1, HS6ST1, HS6ST2, HS6ST3, HSD3B2, IDI1, KAT2A, KAT2B, LARGE1, LARS2, LCAT, LCMT1, LLGL2, LMAN1, LPCAT2, LPCAT4, LRAT, LTC4S, MAT1A, MBOAT2, MCCC1, MCCC2, METTL1, METTL2A, METTL2B, METTL6, MGAT1, MGST2, MGST3, MMUT, MOCS2, MTAP, MTHFD1L, MTR, MVD, NAT8, NMT1, NMT2, NNMT, NOS1, NOS2, NOS3, NPR2, NPR3, NTMT1, NUDT1, OAT, OTC, OTOF, OTOP1, OTOP2, OTOP3, P4HB, PAFAH2, PARP1, PARP2, PARP3, PC, PCCA, PCCB, PCMT1, PCMTD1, PCMTD2, PDIA2, PDIA3, PDIA4, PDIA5, PDIA6, PDILT, PGAM2, PGGT1B, PGM1, PGM3, PGM5, PIGK, PLA2G7, PMM2, PNMT, POLG2, PORCN, PPAT, PRMT1, PRMT2, PRMT3, PRMT6, PRMT7, PRMT8, PROM1, PROM2, PRTFDC1, PTAR1, PTGES, PTGS1, PTGS2, PTS, PYGB, PYGL, PYGM, QPCT, QPCTL, RABGGTA, RABGGTB, REV1, SAMD8, SAT1, SAT2, SDCBP, SEC22B, SELENOI, SENP7, SGMS1, SGPL1, SKP1, SLC27A1, SLC27A2, SLC27A3, SLC27A4, SLC27A5, SLC27A6, SOAT1, SPTLC1, SPTLC3, SRM, ST3GAL6, STX10, STX11, STX12, STX16, STX17, STX19, STX1A, STX1B, STX3, STX4, STX5, STX6, STX7, STX8, SULT1E1, SYNGR1, SYNGR2, SYNGR3, SYNGR4, SYNPR, SYP, SYPL1, SYT1, SYT10, SYT11, SYT12, SYT13, SYT14, SYT15, SYT16, SYT2, SYT3, SYT4, SYT5, SYT6, SYT7, SYT8, SYT9, TALDO1, TAT, TBXAS1, TGM1, TGM2, TGM3, TGM4, TGM5, TGM6, TGM7, TGS1, THUMPD2, TKT, TKTL1, TMT1A, TMT1B, TMTC2, TMX1, TMX3, TMX4, TNKS, TNKS2, TRIM16, TRIM51, TRMT61A, TUSC3, TXNDC11, TXNDC5, TYMS, UBIAD1, UGP2, UGT2B7, UGT3A2, UROD, UROS, UST, VAPA, VAPB, VHL, WARS1, WARS2

Column: ppat.1003333.s004.xls-Sheet1-Table_S2_Expression_levels_of_genes_related_to_lipid_and_fatty_acid_metabolism_during_HCMV_infection
Caption: the expression of fatty acid-related genes following infection (Figure 2 and Table S1 and **S2**)  Expression levels of genes related to lipid and fatty acid metabolism during HCMV infection. Fibroblasts were mock-infected or infected with BADinUL99GFP (10 IU/cell). RNA was analyzed at 48 hpi by RT-qPCR. Results were normalized to the expression level of housekeeping genes and presented as fold change (HCMV/mock).(XLS)  Click here for additional data file
Genes (162): ACAA1, ACAA2, ACACB, ACAD10, ACAD11, ACAD9, ACADM, ACADS, ACADSB, ACADVL, ACAT1, ACAT2, ACOT1, ACOT12, ACOT2, ACOT7, ACOT8, ACOT9, ACOX1, ACOX2, ACOX3, ACSBG1, ACSBG2, ACSL1, ACSL3, ACSL4, ACSL5, ACSL6, ACSM2A, ACSM3, ACSM4, ACSM5, ADIG, ADIPOQ, ADRB2, AGT, ALDH2, ANGPT2, AXIN1, BDH1, BDH2, BMP4, BMP7, CCND1, CDK4, CDKN1A, CDKN1B, CEBPA, CEBPB, CEBPD, CFD, CPT1A, CPT1B, CPT1C, CPT2, CRAT, CREB1, CROT, DDIT3, DECR1, DECR2, DIO2, DKK1, DLK1, E2F1, ECHS1, ECI2, EGR2, EHHADH, ELOVL1, ELOVL2, ELOVL3, ELOVL4, ELOVL5, ELOVL6, FABP1, FABP2, FABP3, FABP4, FABP5, FABP6, FASN, FGF1, FGF10, FGF2, FOXC2, FOXO1, GATA2, GATA3, GCDH, GK, GPD1, GPD2, HADHA, HES1, HMGCL, HMGCS1, IRS1, IRS2, JUN, KLF15, KLF2, KLF3, KLF4, LEP, LIPE, LMNA, LPL, LRP5, MAPK14, MCEE, MMUT, NCOA2, NCOR2, NR0B2, NR1H3, NRF1, OXCT2, PECR, PPA1, PPARA, PPARD, PPARG, PPARGC1A, PPARGC1B, PRDM16, PRKAA1, PRKAA2, PRKAB1, PRKAB2, PRKACA, PRKACB, PRKAG1, PRKAG2, PRKAG3, RB1, RETN, RUNX1T1, RXRA, SFRP1, SFRP5, SIRT1, SIRT2, SIRT3, SLC27A1, SLC27A2, SLC27A3, SLC27A4, SLC27A5, SLC27A6, SLC2A4, SRC, SREBF1, TCF7L2, TSC22D3, TWIST1, UCP1, VDR, WNT10B, WNT3A, WNT5A, WNT5B
